Paper: PMC10528932
Gene lists read by software from the paper's tables and supplementary files (Rummagene). Names were converted to human gene symbols, whatever the organism studied; row order is not kept.

Column: NIHMS1920502-supplement-2.xlsx-Decidua_CD45_Cluster_markers-Supp_Table_1_Gene_markers_for_clusters_identified_by_3_gene_expression_analysis_of_total_decidua_related_to_Figure_1
Caption: identified based on the high expression of CTLA4 and FOXP3 (Figures 1B and 1C, **Table S1**)
Genes (685): A2M, ABHD12, ABL2, ACADVL, ACP5, ACSL1, ACTB, ACTG1, ADAP2, ADGRE5, AGTRAP, AHNAK, AIF1, AKAP13, AKR1A1, ALCAM, ALDH2, ALOX5AP, ANPEP, ANXA1, ANXA11, ANXA2, ANXA4, ANXA5, AP1S2, AP2S1, APLP2, APOBEC3A, APOBEC3G, APOC1, APOE, AQP3, AQP9, AREG, ARID4B, ARID5B, ARL4C, ARPC3, ARRB2, ASAH1, ATF3, ATP13A3, ATP2B1, ATP5MC3, ATP6V0B, ATP6V0D1, ATP6V1B2, ATP6V1F, B2M, BACH1, BASP1, BATF, BCL2A1, BID, BLVRB, BRI3, BTG1, BTG2, C19orf38, C1QA, C1QB, C1QC, C1orf162, C3, C3AR1, C5AR1, CACYBP, CALM1, CALR, CANX, CAPG, CARD16, CARD19, CCDC88A, CCL20, CCL3, CCL3L1, CCL4, CCL4L2, CCL5, CCNL1, CD14, CD160, CD1C, CD2, CD22, CD24, CD247, CD27, CD300E, CD36, CD3D, CD3E, CD3G, CD44, CD52, CD55, CD63, CD68, CD69, CD7, CD74, CD81, CD83, CD8A, CD8B, CD9, CD93, CDA, CDC42EP3, CEBPB, CEBPD, CFD, CFLAR, CFP, CLEC10A, CLEC2D, CLEC4E, CLEC5A, CLEC7A, CLIC2, CLIC3, CLTA, CMC1, CNDP2, CNPY3, COMT, CORO1B, COTL1, COX4I1, COXFA4L3, CPVL, CR2, CREG1, CREM, CSF1R, CSF2RA, CSF3R, CST3, CST7, CSTA, CSTB, CTLA4, CTSB, CTSC, CTSD, CTSH, CTSL, CTSS, CTSW, CTSZ, CXCL16, CXCL2, CXCL3, CXCL8, CXCR3, CXCR4, CYBA, CYBB, CYFIP1, CYTIP, DAB2, DAPP1, DBI, DDX24, DDX3X, DDX5, DNAJA1, DNAJB1, DNAJB11, DNASE2, DSE, DUSP1, DUSP2, DUSP4, DUSP6, EAF1, EEF1A1, EEF1B2, EEF1D, EGR1, EHD1, EIF1, EIF3L, EMP3, ENG, ENO1, EREG, ETS2, EVI2B, EVL, EZR, F3, FABP5, FAM107B, FAU, FBP1, FCER1A, FCER1G, FCER2, FCGR1A, FCGR2A, FCGR3A, FCGRT, FCN1, FGL2, FGR, FKBP11, FLNA, FN1, FOSB, FOXO3, FPR1, FPR3, FTH1, FTL, FUS, G0S2, G3BP2, GADD45A, GADD45B, GAPDH, GATA3, GBP2, GCHFR, GDI2, GLUL, GNG2, GNG5, GNLY, GPCPD1, GPNMB, GPR183, GPR84, GPX4, GRINA, GRN, GSN, GSTO1, GSTP1, GZMA, GZMB, GZMH, GZMK, GZMM, H3-3A, HCK, HCST, HEXB, HIF1A, HINT1, HLA-A, HLA-DMA, HLA-DMB, HLA-DPA1, HLA-DPB1, HLA-DQA1, HLA-DQA2, HLA-DQB1, HLA-DRA, HLA-DRB1, HLA-DRB5, HMOX1, HNRNPA2B1, HNRNPH1, HNRNPU, HOPX, HSP90AA1, HSP90AB1, HSPA1A, HSPA1B, HSPA6, HSPA8, HSPB1, HSPD1, HSPE1, HSPH1, HTRA1, ICAM1, ICOS, IDS, IER2, IER3, IFI30, IFITM2, IFNGR2, IFRD1, IFT25, IGFBP2, IGSF6, IL18, IL1B, IL1RN, IL2RA, IL2RB, IL2RG, IL32, IL4I1, IL7R, INTS6, IRAK3, IRF1, IRF8, ISG20, ITGA5, ITGAX, ITM2B, JAML, JARID2, JMJD1C, JUN, JUNB, JUND, KCTD12, KDELR2, KDM6B, KLF4, KLF6, KLRB1, KLRC1, KLRD1, KRT81, KRT86, KYNU, LAIR1, LAP3, LAPTM5, LCK, LCP2, LDHB, LEPROTL1, LGALS1, LGALS2, LGALS3, LGMN, LHFPL2, LILRA5, LILRB2, LILRB4, LIMS1, LIPA, LMNA, LPL, LRP1, LRRFIP1, LST1, LTA4H, LTB, LY86, LY96, LYN, LYZ, M6PR, MACROH2A1, MACROH2A2, MAF, MAFB, MAP2K3, MAP3K8, MAPK6, MARCKS, MARCO, MATK, MCEMP1, MCL1, MFSD1, MFSD11, MFSD12, MGST1, MGST3, MNDA, MPEG1, MPP1, MS4A4A, MS4A6A, MS4A7, MSR1, MT-ATP6, MT-CO1, MT-CO2, MT-CO3, MT-CYB, MT-ND1, MT-ND2, MT-ND3, MT-ND5, MTSS1, MXD1, MYADM, MYDGF, MYL12A, MYL6, MYO1G, MYO9B, NACA, NAMPT, NCF1, NCF2, NCOR2, NDRG2, NDUFV2, NEK6, NFKBIA, NINJ1, NKG7, NLRP3, NME1, NOP53, NOP58, NPC2, NPL, NPM1, NR4A2, NRGN, NRIP1, NRP2, NSD3, NUP214, OAZ1, ODC1, OLR1, OTUD1, P2RX4, P4HB, PARK7, PBXIP1, PDE4D, PDXK, PEA15, PELI1, PFDN5, PFN1, PGLS, PHACTR1, PHLDA1, PHTF2, PIK3R1, PILRA, PKM, PLAU, PLAUR, PLBD1, PLD3, PLD4, PLEC, PLEK, PLEK2, PLIN2, PLK3, PLTP, PLXDC2, PMAIP1, PNISR, PNP, PPA1, PPIF, PPM1G, PPP1R15A, PPT1, PRDX1, PRF1, PRRC2C, PSAP, PTGS2, PTPRC, PTPRE, PTTG1, PYCARD, RAB13, RAB32, RAC1, RACK1, RASSF4, RBM39, RBP7, REL, RGCC, RGS1, RGS10, RHOB, RHOH, RILPL2, RIPK2, RNASE1, RNF130, RNF19A, RNH1, RORA, RPL10, RPL10A, RPL11, RPL12, RPL13, RPL13A, RPL14, RPL15, RPL18, RPL18A, RPL19, RPL21, RPL22, RPL23A, RPL24, RPL26, RPL27, RPL27A, RPL28, RPL29, RPL3, RPL30, RPL31, RPL32, RPL34, RPL35, RPL35A, RPL36, RPL36AL, RPL37, RPL37A, RPL38, RPL39, RPL4, RPL41, RPL5, RPL6, RPL7, RPL7A, RPL8, RPL9, RPLP0, RPLP1, RPLP2, RPS11, RPS12, RPS13, RPS14, RPS15, RPS15A, RPS16, RPS18, RPS19, RPS2, RPS20, RPS21, RPS23, RPS25, RPS26, RPS27, RPS27A, RPS28, RPS29, RPS3, RPS3A, RPS4X, RPS5, RPS6, RPS7, RPS8, RPS9, RPSA, RSRP1, RTN4, RUNX1, RUNX3, S100A10, S100A11, S100A12, S100A4, S100A6, S100A8, S100A9, SAMSN1, SARAF, SAT1, SCARB2, SDC2, SDS, SERPINA1, SERPINA11, SERPINA12, SERPINB1, SERPINB11, SFPQ, SGK1, SH3BGRL3, SH3BP2, SHANK3, SIRPA, SLC11A1, SLC15A3, SLC25A37, SLC25A6, SLC2A3, SLC43A2, SLC43A3, SLC44A1, SLC7A7, SLCO2B1, SNN, SNX10, SNX3, SNX9, SOCS3, SOD1, SOD2, SPI1, SPINT2, SPOCK2, SPP1, SQSTM1, SRGN, SRRM2, SRSF2, SRSF5, SRSF7, ST14, STAT3, STK17A, STXBP2, SUB1, SUMO2, TAGLN2, TALDO1, TBC1D4, TFRC, TGFB1, TGFBI, THBD, THEMIS2, TIGIT, TIMP1, TIMP2, TKT, TMBIM6, TMEM176A, TMEM176B, TMIGD2, TMSB10, TMSB4X, TNFAIP2, TNFAIP3, TNFAIP8, TNFRSF18, TNFRSF1B, TNFRSF4, TNFRSF9, TNIP1, TOB1, TPT1, TRA2B, TREM1, TREM2, TRIB1, TRPM2, TSC22D3, TSPO, TUBA4A, TUBB, TUBB4B, TYMP, TYROBP, UBB, UBC, UBE2B, UPP1, VAMP8, VCAN, VEGFA, VIM, VMP1, VSIG4, VSIR, WARS1, XCL1, XCL2, YBX1, YBX3, YPEL5, YWHAH, ZBTB43, ZEB2, ZFP36L1, ZFP36L2, ZNF292, ZNF331

Column: NIHMS1920502-supplement-4.xlsx-Drlow_macs_DEG_Obese_VS_Lean-Supp_Table_3_Gene_markers_for_macrophage_clusters_identified_by_3_gene_expression_analysis_related_to_Figure_5
Caption: and presentation (HLA-DRA) (Figures 5F and 5H left column, Figure S8B left column, and **Table S3**)
Genes (120): ACSL1, ACTG1, ANXA1, AQP9, ATP13A3, ATP2B1, BASP1, BCL2A1, BLOC1S1, BTF3, CALM1, CARD16, CCL3, CCL4, CCL4L2, CD300E, CD44, CD55, CEBPD, CFLAR, CLEC2B, CLEC4E, CST3, DDX60L, DNAAF1, DUSP6, EIF3G, EIF4A3, EREG, EVI2B, FAU, FCER1G, FTL, GBP2, GM2A, GRINA, H1-10, H1-2, HERPUD1, HLA-DPA1, HLA-DPB1, HLA-DQB1, HLA-DRB1, HMOX1, HNRNPA1, HSPA1A, HSPA5, IER2, IER3, IFI6, IL1B, IL1RN, IRAK3, ISG15, KLF6, LAIR1, LAMTOR1, LGALS2, LIMD2, LIMS1, LY6E, LYZ, MAP1LC3B, MARCKS, METRNL, MT2A, NACA, NAMPT, NCF1, NFE2L2, NFKB1, NSA2, OLR1, OTUD1, PDE4A, PDE4DIP, PLIN2, PLP2, PTGS2, RACK1, RASGEF1B, REL, RELT, RETN, RNF19B, S100A11, S100A6, SAMSN1, SELENOK, SERF2, SERPINB1, SERPINB2, SERPINB9, SH3BP2, SLC25A37, SLC25A6, SOD2, SQSTM1, THBS1, TIMP1, TKT, TMEM176B, TMSB10, TNF, TNFAIP3, TNFAIP6, TNFRSF1B, TPT1, TREM1, TXN, TXNIP, TYROBP, UBC, VAMP5, VCAN, VSIR, WARS1, WTAP, ZFP36L2, ZNF267

Column: NIHMS1920502-supplement-4.xlsx-Drhigh_macs_DEG_Obese_VS_Lean-Supp_Table_3_Gene_markers_for_macrophage_clusters_identified_by_3_gene_expression_analysis_related_to_Figure_5
Caption: and presentation (HLA-DRA) (Figures 5F and 5H left column, Figure S8B left column, and **Table S3**)
Genes (141): ABL2, ACSL1, ADAM17, AFF4, AKAP13, AQP9, ARL4C, ARL8B, ATOX1, ATP13A3, ATP1B3, ATP2B1, ATP5MG, BASP1, BAZ1A, BCL2A1, BLOC1S1, CARD16, CCL4, CCRL2, CD300E, CD44, CD55, CFLAR, CHMP1B, CLEC4E, CLK1, COX5B, COX6A1, COX6B1, COX6C, COX7B, COX7C, COX8A, CST3, CXCL3, CXCL8, CYCS, CYRIA, CYTH1, DNAJA1, DNAJB1, EGR1, EIF4E, ELL2, EMP3, EREG, ETS2, EZR, FAM107B, FAM133B, FAU, FCER1G, FNIP2, FOSL2, GBP2, GNG5, HCST, HLA-DQA1, HLA-DRB1, HNRNPC, HSPD1, HSPE1, HSPH1, ICAM1, IFI44L, IFI6, IFITM3, IL1RN, INSIG1, IQGAP1, ISG15, IVNS1ABP, KDM6B, KMT2E, KYNU, LST1, LY6E, LY96, METRNL, MT-CO2, MT2A, NFE2L2, NFKB1, NFKB2, NINJ1, NR4A2, NR4A3, OLR1, PARP14, PDE4B, PDE4DIP, PDGFB, PELI1, PFKFB3, PLAUR, PLEK, PNRC1, PNRC2, PPP1CB, PRDM1, PTGS2, PTPRE, RAB21, RALA, RASGEF1B, RBM47, RBX1, REL, RGS1, RILPL2, RNF144B, S100A11, S100A6, SAMSN1, SELENOK, SERF2, SERPINB9, SLC25A37, SOD2, SPAG9, TANK, THAP2, TMSB10, TNF, TNFAIP3, TNFAIP8, TNFRSF1B, TNIP1, TREM1, TXN, TYROBP, UBA52, UQCRB, USP12, VAMP5, WTAP, YME1L1, ZBTB43, ZEB2, ZNF267
